Paper: PMC3610293
Source: Rummagene, which extracts columns of genes from supplementary tables. Genes are given as human symbols even where the study used another organism, and not in the table's order.

Column: 1471-2474-14-105.nxml--Gene
Caption: between post treatment improvement in disability (ODI change) and two SNPs from IL18RAP gene, rs14**2**  Association analysis of inflammatory and matrix degrading gene polymorphisms with 9 years ODI change and VAS LBP change in 93 patients with LDD and LBPGeneIL1AIL18R1IL18RAPCOX2§MMP3
Genes (5): MMP3, IL1A, MT-CO2, IL18R1, IL18RAP
